Paper: PMC4950983
Source: Rummagene, which extracts columns of genes from supplementary tables. Genes are given as human symbols even where the study used another organism, and not in the table's order.

Column: nihms799968.nxml--Unnamed_0; nihms799968.nxml--New
Caption: named IRTA1-IRTA5 [3,4]. The corresponding FCRL nomenclature associated with these genes is designated in **Table 2**  Summary of nomenclature for Fc receptor family members. This chart summarizes the new nomenclature for the FCRL proteins and their accession numbers in association with their previously identified namesFCRL1FCRL2FCRL3FCRL4FCRL5FCRL6FCRLAFCRLB
Genes (8): FCRL1, FCRL2, FCRL3, FCRL4, FCRL5, FCRL6, FCRLA, FCRLB
